Paper: PMC3400664
Source: Rummagene, which extracts columns of genes from supplementary tables. Genes are given as human symbols even where the study used another organism, and not in the table's order.

Column: pone.0040824.s005.doc-0-Table_S2_Gene_list_of_A5_group_genes_analyzed_by_functional_enrichment_analysis_P_0_05_1
Caption: cell lineage pathway (5.7%) (Table 2). A detailed list of genes is shown in **Table S2**  Gene list of A5 group genes analyzed by functional enrichment analysis ( P < 0.05). (DOC)  Click here for additional data file
Genes (21): IL13RA1, FLNA, SLC26A2, ITGB7, ITGA4, CEBPB, CLEC2B, CCL4L1, IDE, IL1RN, CD44, EVI2B, TMBIM6, FCER2, SCN9A, EFEMP1, THBD, SLC7A1, LGALS1, GNLY, CCND3

Column: pone.0040824.s009.doc-0-Table_S6_Primers_for_real-time_PCR
Caption: using selected gene-specific primer pairs which were designed using Primer Express 3.0 (Applied Biosystems) (**Table S6**)  Primers for real-time PCR. (DOC)  Click here for additional data file
Genes (13): CAT, CCL18, HLA-DRB1, CCL22, IDO1, ATP5MC3, ATP6V1D, UQCR10, KYNU, CCL7, CD83, CYP1B1, WARS1

Column: pone.0040824.s007.doc-0-Table_S4_Gene_list_of_A7_group_genes_analyzed_by_functional_enrichment_analysis_P_0_05_1
Caption: oxidative phosphorylation pathway (8.1%) (Table 3). A detailed list of genes is shown in **Table S4**  Gene list of A7 group genes analyzed by functional enrichment analysis ( P < 0.05). (DOC)  Click here for additional data file
Genes (14): HMMR, APLP2, UQCR10, CALR, ATP5MC3, IQGAP1, RAB5C, DOCK1, RAB33A, RNH1, GPX1, HLA-DRB1, ATP6V1D, PEBP1
